Paper: PMC7666468
Gene lists read by software from the paper's tables and supplementary files (Rummagene). Names were converted to human gene symbols, whatever the organism studied; row order is not kept.

Column: 12967_2020_2608_MOESM3_ESM.xlsx-Additional_Table_S3-Gene
Caption: previously associated with ccRCC prognosis remained and were included in the analysis (Additional file **3**)  Additional file 3: Table S3. CpGs with potential relevance for ccRCC prognosis identified in the literature (PI-CpGs). Mean beta values are presented for M0-PF and M0-P patients in our cohort, as well as p-values derived using the Mann-Whitney U test
Genes (45): PCDH8, GSTP1, PTGS2, CCDC8, DKK1, FBN2, GATA5, DLEC1, BNC1, TMPRSS2, SCUBE3, NEFH, FOXE3, GREM1, ATP5MC2, QPCT, SLC34A2, RASSF1, RPRM, CORO6, BMP4, GUCY2D, EHBP1L1, DKK2, TM6SF1, MGMT, EPB41L3, NEURL1, SFRP1, PDLIM4, SLIT2, SST, BTG3, WIF1, CST6, DAB2IP, KLHL35, RASSF5, CDH13, LAD1, GNB4, DKK3, LOXL1, ROBO1, HOXC13

Column: 12967_2020_2608_MOESM2_ESM.xlsx-Additional_Table_S2-Gene
Caption: 78 were unique, nine CpGs were presented in more than one publication (Additional file **2**)  Additional file 2: Table S2. CpGs with potential relevance for ccRCC prognosis identified in the literature (PI-CpGs)
Genes (55): PDLIM4, SFRP1, GREM1, QPCT, TWF2, HOXC13, WIF1, KRT19, GATA5, MGMT, EHBP1L1, LOXL1, RASSF5, BNC1, FOXE3, CORO6, OVOL1, SLC34A2, DKK3, ATP5MC2, SST, TMPRSS2, CCDC8, GUCY2D, BMP4, COL14A1, LAD1, RPRM, ROBO1, ZSCAN18, PCDH8, PTGS2, RASSF1, PITX1, KLHL35, EPB41L3, VHL, BTG3, GSTP1, DAB2IP, TM6SF1, CST6, DLEC1, GNB4, SLIT2, NEFH, SFRP2, RIN1, SCUBE3, DKK2, UCHL1, CDH13, NEURL1, FBN2, DKK1
